Source: Rummagene, which extracts columns of genes from supplementary tables. Genes are given as human symbols even where the study used another organism, and not in the table's order.

Genes (8): C4A PLAC8 C9 C5 SUPT20H C12orf57 C6 C7
Column: 44197_2026_678_MOESM1_ESM.pdf-1-Unnamed_0

Genes (8): CKLF MAB21L3 DIO2 POLR3E MIEN1 CD82 POLR3F CNOT11
Column: 44197_2026_678_MOESM1_ESM.pdf-3-Unnamed_0

Paper: PMC13809520
